Paper: PMC10043485
Gene lists read by software from the paper's tables and supplementary files (Rummagene). Names were converted to human gene symbols, whatever the organism studied; row order is not kept.

Column: Table_1.docx-0-Conditions
Caption: upper leg support flexing the hip in 45° and the ankle in neutral position (**Supplementary Figure 3**)  Click here for additional data file
Genes (5): C2 C3 C4A C5 C6
